Source: Rummagene, which extracts columns of genes from supplementary tables. Genes are given as human symbols even where the study used another organism, and not in the table's order.

Genes (7): SIRT1 SIRT2 SIRT3 SIRT4 SIRT5 SIRT6 SIRT7
Column: OXIMED2013-528935.nxml--Sirtuin
Caption: seven proteins (SIRT1-SIRT7), whose tissue specificity, subcellular localization, enzymatic activity, and target proteins vary (**Table 2**)  Seven members of sirtuin familySIRT1SIRT2SIRT3SIRT4SIRT5SIRT6SIRT7

Paper: PMC3614061
